Paper: PMC11983867
Source: Rummagene, which extracts columns of genes from supplementary tables. Genes are given as human symbols even where the study used another organism, and not in the table's order.

Column: 13321_2025_999_MOESM1_ESM.pdf-8-Gene_symbol
Genes (25): MTOR, FEN1, CTSG, ALDH1A1, NR5A1, F11, PTK2, ESR2, OPRK1, HSP90AA1, IDH1, PKM, DRD1, ESR1, TP53, S1PR1, KAT2A, GBA1, PRKACA, F12, PPARG, MAPK1, VDR, ROCK2, ADRB2
